Paper: PMC9519586
Source: Rummagene, which extracts columns of genes from supplementary tables. Genes are given as human symbols even where the study used another organism, and not in the table's order.

Column: 41439_2022_213_MOESM2_ESM.xlsx-Supplementary_Table_2-Supplementary_Table_2_Candidate_pathogenic_variants_in_DSD_and_CHG_causative_genes
Caption: Candidate pathogenic variants were detected for **2**  Supplementary table 2
Genes (24): AMH, AMHR2, AR, BBS9, CBX2, CYP11A1, CYP11B1, CYP17A1, CYP19A1, CYP21A2, DHCR7, FSHR, GNRHR, HSD17B3, HSD17B4, HSD3B2, LEP, LHCGR, LHX3, POR, PROP1, SRD5A2, STAR, WNT4

Column: 41439_2022_213_MOESM5_ESM.xlsx-Supplementary_Table_4-Supplementary_Table_5_Haplosufficiency_intolerance_scores_for_DSD_and_CHG_causative_genes
Caption: the extent of depletion of LOF variants in the gnomAD project of more than 1**5**  Supplementary table 5
Genes (31): AKR1C2, AKR1C4, AMH, AMHR2, AR, BBS9, CBX2, CYB5A, CYP11A1, CYP11B1, CYP17A1, CYP19A1, CYP21A2, DHCR7, DHH, FSHR, GNRH1, GNRHR, HSD17B3, HSD17B4, HSD3B2, LEP, LHCGR, LHX3, POR, PROP1, RSPO1, STAR, TAC3, TSPYL1, WNT4

Column: 41439_2022_Article_213.nxml--Gene
Caption: Candidate pathogenic variants were detected for **2**  Numbers of candidate pathogenic variants of 32 genes for DSD and CHGGeneCBX2DHHRSPO1TSPYL1WNT4CYP11B1CYP17A1HSD3B2STARCYP21A2AMHAMHR2CYP19A1HSD17B3LHCGRSRD5A2AKR1C4AKR1C2PORCYP11A1CYB5AHSD17B4DHCR7ARGNRHRGNRH1TAC3LEPPROP1LHX3FSHRBBS9
Genes (26): AKR1C2, AKR1C4, AMH, AMHR2, AR, BBS9, CBX2, CYB5A, CYP11A1, CYP11B1, CYP19A1, DHCR7, DHH, FSHR, GNRHR, HSD17B3, HSD17B4, LEP, LHCGR, POR, PROP1, RSPO1, SRD5A2, STAR, TSPYL1, WNT4

Column: 41439_2022_Article_213.nxml--Unnamed_0; 41439_2022_213_MOESM1_ESM.xlsx-Supplementary_Table_1-Supplementary_Table_1_Pathogenic_variants_and_estimeated_carrier_frequencies_of_32_DSD-_and_CHG-related_genes
Genes (32): AKR1C2, AKR1C4, AMH, AMHR2, AR, BBS9, CBX2, CYB5A, CYP11A1, CYP11B1, CYP17A1, CYP19A1, CYP21A2, DHCR7, DHH, FSHR, GNRH1, GNRHR, HSD17B3, HSD17B4, HSD3B2, LEP, LHCGR, LHX3, POR, PROP1, RSPO1, SRD5A2, STAR, TAC3, TSPYL1, WNT4
